Paper: PMC11133613
Source: Rummagene, which extracts columns of genes from supplementary tables. Genes are given as human symbols even where the study used another organism, and not in the table's order.

Column: DataSheet_2.xlsx-Table_S2-Table_S2_Signature_genes_usded_to_define_functional_status_in_mononuclear_phagocytes_MPs
Genes (14): VSIG4 MAFB TIMD4 VCAM1 CLEC4F FOLR2 CD163 CLEC1B CD5L SLC40A1 CD68 MARCO LGALS3 SIGLEC1

Column: DataSheet_2.xlsx-Table_S2-Unnamed_2
Genes (6): NOS2 IL1B IL6 CSF1R TNF CX3CR1

Column: DataSheet_2.xlsx-Table_S2-Unnamed_3
Genes (20): IL6 MARCO CD86 IL1A TNF IRF1 IL2RA FCGR1A IL1B NOS2 IFNG CXCL2 TLR4 TLR2 CSF2 CXCL10 CD80 CXCL11 CXCL9 IL1R1

Column: DataSheet_2.xlsx-Table_S4-Table_S4_The_genes_in_the_yellow_module
Genes (564): CCT3 RPL3 NMI DERL1 HEBP2 COPS3 MYL6B TMX2 MYL6 SEC61A1 GALT COPZ2 CNDP2 NDUFB2 HNRNPAB ARPC5 COX7A1 LRRC20 SBDS PSMB9 SLC16A1 MRPS18A ARF4 TRPM8 NDUFA8 ANAPC13 PGAM5 SPCS1 PSMB5 RPS3 ZNF32 HINT1 MED4 TMEM203 VPS29 NAA20 SORD RRAGA PSMD4 PTDSS1 FBXO27 MEA1 LSM2 NME1 C14orf119 TMEM106C APOL1 GMPPA TMEM140 CYSTM1 PSMB8 COMMD1 DSTN CYP4A11 CIDEB RPL36AL COX7A2L MRPL18 MAD2L1BP SCPEP1 THYN1 NSFL1C SSR2 AGMAT THOC7 ARL2BP FCAMR MRPS7 GJB2 CAPNS1 EPHX2 CREB3 PRDX6 HAX1 ATP6V0D1 SLC11A2 MRPL15 FTL DNAJA1 PLP2 ERGIC1 CBX1 LGALS3 SLC39A7 FLAD1 MYL12B OST4 MVP BCAS2 DGUOK EMC3 DBI PSMB7 NDUFA6 MRPS31 SIRPA GOT1 VKORC1 TSG101 CD59 TPI1 CCDC28A ATIC IMPDH2 BRK1 MRPL40 SRA1 POLE4 HSPA5 NDUFB6 SLC16A13 ACTR1A STK16 PPM1G TXNDC17 C8A TMEM14B CHTF8 ESD TMEM14C CXCL9 LRRC59 RPS14 RPL6 FAM32A PGM1 PSME3 SNRPG CYP2E1 HEBP1 RPL37 TMEM9 APCS MOCS2 OLA1 MRTO4 TM4SF4 TMCO1 SKAP1 SERPINC1 HDLBP TUBB2A CREG1 INHBE TXNDC12 RBKS CCT4 ORMDL2 MORF4L2 RPS6 KDM8 CYP4F22 ACAA2 CXCL10 POLE3 SYPL1 ARFGAP3 GOLT1A RPL30 SNRNP25 PEG10 RPL22 RPL21 RPL35A LEAP2 SRPRB EMC9 UTP3 MAGEH1 KDELR2 MTCH2 FAM229B MRPS6 RPL11 LASP1 COA3 TSR2 RTP3 PPIB NOP10 CCT7 TP53I3 ADIPOR2 SLC3A2 ACOT12 C4B MSRB2 MPDU1 ARRDC4 DHRS4L2 JAGN1 TOR3A TUBB4B RPL22L1 SZRD1 CSRP2 SSBP1 CNPY3 ERP29 PSMB2 NENF BAX SMIM20 FEN1 MED8 SF3A3 DESI1 ITGA6 EIF3L HADHA ATG13 NACA CASP7 RPL10 CSTB FBL TIMM23 DDIT4 ATP1A1 MRPS15 KNG1 SLC35B2 ANXA5 TRUB2 ETF1 ALDH4A1 EI24 ERGIC3 BLOC1S1 NSMCE1 RHEB ARPC3 CYP8B1 ENY2 HDGF SERPINE1 CYB5R1 ST6GAL1 PHF23 PHF5A PFDN6 VAMP8 ATG4A TMEM208 CFDP1 SNF8 PSMB6 TAGLN2 ATP6V1E1 PSMC5 MRPL14 DYNLL1 RPS3A S100A16 EIF1 ACTA2 KRT8 IFNGR2 KRT18 SEC13 SLC25A3 COPZ1 PA2G4 UBE2J1 AIMP2 CBY1 ATRAID CDK4 TCEAL4 VPS25 FIBP RPS27L RPL34 PGK1 RANGRF GSTO1 PERP SLC25A28 MRPL51 TMEM126A CKAP4 CIB1 TMBIM1 TOMM7 CYP2B6 POMP PALMD CWC15 SURF1 TMEM258 UQCC2 CHCHD1 CPN1 GLRX RHOC CD4 C6orf47 MPC2 LAMTOR2 TRIB3 TRAPPC2L PDCL3 MRPL11 PRDX1 HTATSF1 GNPAT HTATIP2 PSMB4 SEPHS2 HPR PSMC3 MRPL24 CCT6A ILF2 DCTPP1 SPRYD3 RPS24 ERAL1 AAGAB RPL32 TCP1 TPM2 PFDN5 C3 BTG1 RPS12 CYB561D2 RAB32 PSMD14 CEBPG ORMDL3 YIPF1 PPP1R7 ITIH1 PIN4 SCAMP2 BABAM1 GSS SERPINF1 TMEM219 NQO2 RCN1 SMYD2 GOLM1 NDUFB9 RPS19 PRKAG1 FKBP5 TIMM8B PIR LYRM1 GPD1 MED11 PPA1 GSTZ1 UGT1A4 TSC22D1 CCDC107 LECT2 ZMAT2 EPDR1 APOL3 RFC2 EMC7 POMGNT1 EIF3H SIAH2 SRP14 SAP18 SLC35B1 RPS7 EIF3K PSENEN CALM2 RPL7 UQCRFS1 SNAPIN HTRA1 PRAP1 TMEM139 UXT NDUFA1 SGCB SNRPF SAE1 PSMC4 EIF3I PSMD10 MPV17L2 RPS18 VDAC3 MPC1 RPL15 FBXO8 CCT5 CRLS1 PSME1 MRPL32 SNX17 PREB RMDN3 NDUFC1 NDUFAF1 UQCRH COX6B1 GGCX S100A13 MANF ATP6V0B SAT2 ITIH2 PSMF1 ENSA BCAP31 SNRPD2 PSMD13 POLR2K TUBA1B SLC25A43 RTCB DDX50 SLC35C1 RPL19 IGFBP2 PRKCE HSPA8 RSAD1 TFR2 ATP6V0E1 ARPC5L C4A SUMF2 AJUBA TOMM34 TREH AHCY OSTC RPL23A MRFAP1L1 VCP TIMCC HNRNPC HMGCL COX7C PSMB1 LAMTOR1 TUBA1C C1RL S100A14 TBL2 TMEM60 C1QBP HM13 MGST2 PSMC2 CNPY2 TIMM10 RNF7 HMCES CCT2 NAAA ENO1 NDUFS4 PSME2 SLC39A1 LTAP1 SEC61B EMC4 ATP6V1D PLG RPL31 LSM1 RPS13 GNG11 ALDOB SURF4 PARL RPL7A IFITM3 LRRC42 CDKN1A RTP4 MAGED2 AAMDC GTF3A CTNNAL1 G6PC1 NFU1 FTH1 RXRB POLR3GL UBA52 UQCRB SLC2A10 PEF1 ADCK2 EEF1B2 TMEM214 IFI35 TMED9 SVBP PCDH1 NEDD8 CYB561 USP5 F11R NDUFS3 RPL37A RNF181 ELOVL1 NEU1 MRPS33 GTF3C6 CKS2 ATOX1 DHRS7 RPL27A SND1 STX5 CHPT1 UFC1 PRADC1 FNDC5 PLIN2 OCIAD2 IPO13 CHMP4B STYXL1 CFL1 RPS25 RPS11 NRBF2 GUSB ATF4 TAGLN SIGMAR1 CYP1A2 SNX12 TMEM230 APOA2 MRPS16 UROD TRAPPC3 MYL12A ELOVL2 FKBP3 NDUFB8 COMMD7 SNX11 STX8 BCL2L10 ABCB4 TSPAN17 PPIL1 SFXN4 TACO1 APOF PARK7 PPIC PLGRKT UBAP1 HINT2 SLC38A3 RPL12

Column: DataSheet_2.xlsx-Table_S9-Unnamed_5
Genes (417): FSCN1 FCN3 PLP2 APP CLEC10A CD14 TESC SH3BGRL3 FUCA1 BEX4 CTSC ETV5 TCIM FCGR3A ASGR1 S100A10 LITAF SLC11A1 IL33 LGALS2 LY96 S100A6 S100A8 BIN2 CSF2RA S100A12 RGS2 IFNGR1 VMO1 NINJ1 BASP1 GPNMB CNIH4 CTSD AQP1 STOM BST1 FCER1G IGFBP4 BID FABP5 RBP7 IFI30 C1QA BIN1 PLAU RND3 ITLN1 F13A1 S1PR4 CD300E TREM2 NCF2 STAB1 LYZ GAPDH MAPKAPK3 RHOC SIGLEC1 COXFA4L3 ANXA1 FCGR2B STMN1 MCOLN1 HLA-DPA1 LYVE1 SIGLEC10 TCF4 BCL2A1 LIPA RIPOR2 PPA1 NR1H3 MERTK SLC2A6 DNASE1L3 CCL8 CD84 ARL4C AP1S2 NHERF2 CLEC4M PDLIM1 IL1B PRNP SLC40A1 PTPN6 FTL EPB41L2 RGCC C3 CTSH GADD45B TALDO1 RAC2 TNFRSF1B SLC25A6 IFIT2 PTPRB ZFP36L2 TMIGD3 ME1 IFITM1 LY6E TCF7L2 MXD1 VASP FGR GPR183 MSR1 GPR137B PTPRE RASGRP2 CDKN1C ALOX5AP RGL1 IFI27 APOA2 CLEC4G YWHAH SPARCL1 OTOA EIF3M TSPAN7 EREG CRIP2 DNASE2 FRMD4A TBC1D10C EPAS1 ZFP36L1 CCL14 LPAR6 CX3CR1 TM4SF1 ADIRF UNC119 HLA-DPB1 BTG1 CLDN5 MYO9A GATM TUBA1A HEXA PLIN2 PTPRC IFIT1 FAM110A SLC25A37 LTC4S CD79B FXYD6 GNG11 TMEM37 LDHB NDST3 MGST1 CDKN2D JPT1 LTA4H SGK1 SPI1 TXNIP THBD PECAM1 CUX1 LILRA1 IGFBP7 ABHD12 SPINT2 FCGRT CD48 OAS1 PLPP3 RGS19 FPR3 CD52 MARCKS JAML VSIG4 GPX3 TIMP1 A2M SLCO2B1 HMOX1 CAPG TRAF3IP3 RBP1 PLD3 PILRA PLD4 PDK4 SERPING1 TKT RNASE2 SOD2 CLIC2 CALD1 HERPUD1 ANKH PODXL THBS1 HLA-DQB1 AREG GYPC NPDC1 ATP1B1 C19orf38 LRRC25 LGMN COTL1 CD81 POU2F2 C6orf62 GLIPR2 WWP1 TSPAN4 DUSP2 TPM4 CD5L PTP4A3 CLEC14A FOLR2 IFITM2 MS4A6A PRSS23 GSN ACP5 FRMD4B MGAT4A AHNAK ID1 DHRS9 MAF PLBD1 HMGB2 NRG1 SLAMF8 C1QB VCAM1 TIMD4 SLC7A8 CSTA SERP1 CETP CD163 S100A16 CAVIN1 CTSB DST HLA-DRB5 LIMD2 LYN HLA-DQA1 C1orf54 MCEMP1 STXBP2 ABCA1 SUCNR1 PRELID1 C2 NUPR1 AIF1 NCF1 EGR3 HCK PLTP SORL1 CCL4L2 NRP1 RGS10 RETN RAMP2 MYO1G LIFR LSP1 TPP1 TIMP3 CCL4 CD74 DRAP1 SPATS2L MARCO GSTP1 UBA52 PHACTR1 LAIR1 LILRA5 SPP1 LGALS3 APOC1 CLEC1B LILRB5 HLA-DMB CCL3 CD68 IFT74 TUBA1B EMP3 SERPINB1 TYMP FCN2 SLC2A3 ATP5MG CD59 CXCR4 MRC1 ICAM3 HLA-DQA2 ARF5 CXCL12 NACA HLA-DQB2 PFN1 HES4 RNASE1 CAVIN2 SCD CSF3R ENO1 ABI3 OLFML3 SYTL1 GAS6 ATP5MJ NAP1L1 ANXA2 VCAN CREG1 CD320 HLA-DMA HLA-DRA MGP MS4A4A GCA ZNF703 NR2F2 G0S2 AXL PHACTR2 CD37 VSIR CD55 LILRB2 FPR1 ADGRE5 LYPD2 RB1 FCN1 CRIP1 BLVRB APOE LRRFIP1 MNDA SPN CORO1A LGALS1 PEBP1 PRDX1 TSC22D3 TPPP3 S100A11 DAB2 PLAUR HLA-DRB1 GPBAR1 APOBEC3A S100A4 CLEC4E IER3 RGS1 ZNF331 SPARC CD9 CRHBP NUP214 ALB SMPDL3A TSPO SDC3 MTSS1 PLPP1 CARD16 GPR34 FCGR2A CCL2 CTSL SDS C1QC NAAA LYST ZFYVE16 ADAM28 PTMS C3AR1 S100A9 CYTIP FLNA SELENOP MS4A7 H3-3A AKR1B1 CCL3L3 TFPI CAV1 WARS1 EGFL7 LST1 ITGB2 SERPINA1 LTB PLA2G7 HES1 POLE4 RNASE6 IFITM3 FABP3
